Paper: PMC12054853 (part 1 of 2)
Gene lists read by software from the paper's tables and supplementary files (Rummagene). Names were converted to human gene symbols, whatever the organism studied; row order is not kept.

Column: pone.0322307.s001.xlsx-Sheet1-Unnamed_1
Genes (347): BRICD5 CEBPB TESK2 COLEC11 SULF1 BAMBI SLC15A3 MYO15B NHSL2 NOD2 BATF2 ETV7 XAF1 NLRC5 GNB3 FN1 ELF1 WARS1 IRF9 COL24A1 JUN RHEBL1 ISG20 SP140L ACY3 NGFR RAB26 GOLGA8B LAMP3 CTSS C1R PIK3R3 TTC22 LZTS1 HIP1R PPP1R15A AFAP1 ANGPTL4 EXOC3L1 ADAP1 GIMAP2 MYPN NR4A2 JUNB PREX1 NR4A3 PMAIP1 FLT3LG B3GNT7 EPN3 TBX15 NR1D1 SEC31B SLC6A16 HELZ2 TNFRSF11A OAS2 OXTR LMO4 MYO1E KCNK5 CMPK2 MYH14 APOBEC3G PLEKHN1 IL15 TMEM62 MPP3 IFIT3 CD40 HERC5 TMEM229B CD68 PLSCR1 PRSS23 HMOX1 ZNF704 NCOA7 SEPTIN4 EIF2AK2 ACSL5 UBE2L6 EGR1 EGR3 APOBEC3F ZBTB32 IFIT5 EBI3 IFI6 WDR25 CASP4 COL12A1 SAMD9L DPYSL4 ARC TRIM22 PCDH1 ADM2 ARHGEF28 CACNG8 IGFBP6 SHFL UBA7 NAV2 RGS2 APOL3 RASGRP3 ZFP36 WSB1 SLFN5 KSR1 ZBTB42 AMT NUAK2 USP18 SERTAD1 TRIM67 PCGF5 IFITM1 TDRD7 GBP3 CX3CL1 SCN4B PARP9 SDC4 ANKRD45 IL12A SUSD3 SP100 PLAUR TMEM40 LGALS3BP CASZ1 CD74 TRAF1 CD82 OAS1 CFAP44 CLEC2B PLCG2 THBS1 PTGER4 LY6E MISP CD37 CDCP1 RBM11 APOL2 RIGI CSRNP1 SLC1A3 TXNIP RSRP1 NKX3-1 KLF4 PARP10 ETS1 DTX3L ZNF385C GJB3 IFIT1 BST2 SBK2 AREG PRKD2 KLK10 DEPP1 IGSF9B STX11 TRIM38 TNFRSF1B SLC2A12 MX1 TNFSF13B BCAN CHRM1 FZD4 RSAD2 PIK3AP1 TLR3 N4BP3 RND1 LOC400499 IL15RA B2M SECTM1 LMO2 SP110 CHAC1 MAMDC4 SH2D5 IRAK2 ZC3HAV1 GCNT4 TLDC2 NEDD9 HLA-A EGR2 ELOVL7 FOSB GDF15 ETV3 ISG15 EXOC3L4 ELL2 HERC6 TYMP TLR6 GBP4 KCNS1 STAT1 STING1 NPPC TSPOAP1 TMT1A PDGFRB TMCC2 ENC1 C1QL3 TNFSF10 PLXNC1 HOXD12 PLA2G4C PLEKHA4 DDX60 PRRT2 MT1M NIBAN1 CREB3L1 OTUD1 STAT2 GRAMD1B OTOF FBXO6 TRIM21 ABLIM2 FGFR3 S1PR3 DDX60L BHLHE40 ZNFX1 RNF207 ZNF296 ST14 TGM2 ANKRD18A VANGL2 IFIT2 TAPBPL CDKN1A GMPR NOTCH1 METRNL CRYBG1 IGFBP4 PCMTD2 C19orf38 ACVR1 LGMN CRACDL IFIH1 MAML2 JAK2 OAS3 SERPINE1 MXD1 LRRC75A APOL1 CYB5R2 RGL4 GRIP2 FOS PLAAT4 SERPING1 IRF7 GPX3 CCDC78 SAMD9 PROCA1 NOCT SAMHD1 KLK1 TNIP1 FAS ULBP2 GBP1 ATF3 SLCO5A1 NOS2 PRR15 PML EPHA4 OASL DHX58 MVP THSD1 FOSL1 IFI35 HSH2D CLDN4 CXCR4 CFAP54 NUPR1 IL6R ARSI KCNN4 ACER2 KLF2 GOLGA8A EPSTI1 C3 IRF1 EGLN3 SLC2A13 L3MBTL1 ITGAM IL22RA1 TRANK1 RBM24 TNFAIP3 ITGA3 PTPRH APOBEC3D GAL3ST4 BOC ACE2 PATL2 SRRM3 HPD HSF4 RNF213 APOL6 KCNQ4 PARP14 ASIC4 STARD5 SYCP2 DGKA BTN3A3 FOXJ1 PARP12 TRIM14 LAP3 LRP2 SSC5D SNPH CXCL16

Column: pone.0322307.s001.xlsx-Sheet1-Unnamed_2
Genes (348): SLCO5A1 RAB26 ZFP36 TNFAIP3 NR4A3 PCDH1 APOBEC3F PTGER4 HIP1R CRYBG1 PTPRH APOBEC3D SEPTIN4 MYO15B TMT1A LZTS1 GAL3ST4 LRP2 SSC5D LAMP3 CREB3L1 SRRM3 PARP14 TTC22 RIGI STX11 PRKD2 CDKN1A NOS2 SAMHD1 SLFN5 TRANK1 IFI35 KCNQ4 EPN3 JUNB SP140L IGFBP6 BST2 RSRP1 EGR2 THBS1 NIBAN1 NKX3-1 SH2D5 ACVR1 BRICD5 ZNFX1 TMEM229B RSAD2 FOSL1 TNIP1 USP18 CLEC2B ABLIM2 GBP4 PIK3AP1 N4BP3 OAS1 SLC6A16 PCMTD2 MPP3 CHAC1 EBI3 EGLN3 DTX3L PRSS23 HOXD12 NPPC KLK10 ACY3 IL15RA CRACDL COL12A1 APOL3 OTOF SERPINE1 CDCP1 CEBPB FOS ACSL5 XAF1 TBX15 TMEM62 TNFRSF11A ZNF704 RHEBL1 FZD4 C1R ACER2 LGMN PREX1 GCNT4 RNF213 SERTAD1 RGS2 LY6E ETV7 NR4A2 CASZ1 B2M ZBTB42 IL22RA1 BOC SP110 CASP4 KCNS1 HPD EPSTI1 APOBEC3G COLEC11 TAPBPL SLC2A13 MX1 MAMDC4 PARP12 UBA7 ELOVL7 SEC31B IFIT2 EGR1 TLR6 IGSF9B ARHGEF28 LRRC75A SLC2A12 APOL1 GRAMD1B IFIT3 HELZ2 TSPOAP1 IGFBP4 TLDC2 DHX58 IFI6 CFAP54 IFITM1 GJB3 PIK3R3 SP100 IRAK2 RBM24 APOL2 L3MBTL1 BAMBI TMCC2 PLSCR1 GRIP2 FLT3LG ZNF296 NOTCH1 NCOA7 OASL CHRM1 GPX3 CXCL16 S1PR3 VANGL2 CSRNP1 METRNL ANKRD18A MYO1E THSD1 STING1 DGKA ST14 ULBP2 BATF2 PLAUR EXOC3L1 FAS ZC3HAV1 KCNN4 OAS3 RGL4 PLXNC1 DDX60L TNFRSF1B WSB1 CFAP44 MAML2 PML KCNK5 JUN SAMD9L PPP1R15A ARC NUPR1 SYCP2 SLC1A3 PLCG2 RNF207 BHLHE40 FBXO6 CACNG8 NR1D1 NEDD9 TRIM21 CD40 ETV3 NUAK2 WDR25 PLEKHA4 HERC5 CCDC78 ZBTB32 ELF1 APOL6 TMEM40 DEPP1 IRF1 IL15 LOC400499 IL6R GIMAP2 DDX60 ANGPTL4 WARS1 FOXJ1 IFIT5 TRIM67 ISG15 SLC15A3 AREG CMPK2 HSF4 NOD2 CD74 NAV2 KLF2 SBK2 PDGFRB GMPR PLAAT4 EPHA4 HLA-A SULF1 CD68 STARD5 PARP10 TRIM22 GOLGA8B TYMP TNFSF13B FN1 FOSB ISG20 PLEKHN1 DPYSL4 CTSS LMO4 SUSD3 HSH2D OTUD1 HMOX1 RASGRP3 STAT2 COL24A1 GBP3 ADAP1 ADM2 RND1 ARSI IFIT1 SCN4B C19orf38 MYPN CYB5R2 KLK1 SHFL ASIC4 EGR3 ATF3 TDRD7 ENC1 ELL2 FGFR3 CD37 AMT GDF15 PARP9 ACE2 TRIM14 TRAF1 C1QL3 PMAIP1 TNFSF10 TRIM38 C3 IFIH1 SDC4 IL12A LGALS3BP ANKRD45 NOCT JAK2 SNPH BCAN GNB3 TXNIP OXTR MYH14 MISP BTN3A3 GOLGA8A SECTM1 CX3CL1 LAP3 MXD1 SERPING1 HERC6 CLDN4 IRF9 PATL2 TLR3 EIF2AK2 MT1M MT-CO1 NHSL2 ITGA3 GBP1 ZNF385C PLA2G4C AFAP1 SAMD9 RBM11 NLRC5 LMO2 TGM2 PRRT2 ITGAM PRR15 CD82 PROCA1 B3GNT7 TESK2 OAS2 IRF7 MVP ETS1 UBE2L6 EXOC3L4 PCGF5 CXCR4 NGFR KLF4 KSR1 STAT1

Column: pone.0322307.s002.xlsx-Sheet1-Unnamed_1
Genes (1697): ATAD2 HES2 SIRPB1 MSI2 HSD17B14 DIXDC1 KIF14 MAP7D3 HSPA2 CSRNP1 CDCA3 HCAR2 GNAZ IFT70A ZNF697 MBD1 RUNX1 GAS1 SMIM10 AGAP1 TSPAN31 RHOBTB1 CDON TBX2 ARHGEF2 EPC1 RRM1 ZNF414 H2AC11 CD109 BRCA2 FAP EFHC1 PIK3R5 STAT5A NRG2 GFPT2 IFNL3 PIERCE1 RND1 SLC25A15 CTTNBP2NL FN1 PLA2G4A RTKN CSPG5 GCKR FBXO30 DST TSPAN12 ARHGAP24 NAV3 IRAK2 LAMB1 SPTA1 FAM20C TARBP1 RAB3B FBXO39 THAP3 CD74 JAG2 LGMN FOXM1 SRSF3 SUMF1 TRIM16 TMEM143 STX5 LHX9 TMEM145 MARCHF1 TRIM45 DIO2 MAMLD1 TBC1D10A LCP1 NOG DES SSX2IP RIMS3 CHMP4B MFAP5 LBR ANLN STAMBP PALMD SLC46A1 HMMR HASPIN CRIM1 TRNP1 CLDND2 MXI1 EGR2 PCMTD2 PIK3R3 RFFL SMARCD3 ITPKC MMS22L ATF3 DPYSL2 FUT2 SPAG5 ZNF573 TRAF3IP2 PLCG2 ITPRIP DYRK3 BMP2 CSRNP2 BAMBI TBC1D14 PLLP CTXN1 XYLT1 NCKAP5L SP140 VAV3 CCNB1 H4C12 SLC31A2 IKBKE HYAL2 GPN2 MED27 CD274 CYP2J2 TSC22D3 GATA6 KIF11 AMY2B ZCCHC8 FAM167B CASP4 CDYL2 PIGA XBP1 AK8 PDE10A DNAJB2 HIP1R H4C8 ERCC6 ACVRL1 MAOA RHBDL3 KNL1 LPCAT2 ING3 DOC2A DLGAP4 SEMA7A E2F2 ORAI2 BIVM DLG1 ROBO4 LHFPL6 SLC20A1 HOXB6 MBLAC2 MRPL46 KIF23 SHANK1 SHMT2 ZNF79 CCDC88C SERPINA1 WBP2 SMIM29 IGFBP6 HTRA1 SPIRE2 BMAL2 ALG6 SPTLC3 MAFF S100P EVPL SLC7A7 PPARGC1B SYT15B BLM NKX3-1 PALM PPP1R14C BCL2L13 TYW5 CGNL1 ABCA2 ARID5A RRM2 EPS8L2 NEMP1 CDCA7L YARS1 ADTRP HCLS1 TTC6 GMIP MMP2 MXD3 LPAR2 ID2 TNS4 BCL2A1 PLPP2 PTAFR MPP3 RAB32 SERPINB8 FOXN3 SEMA3D BRSK2 DCK VRK2 BRD2 THNSL1 PLEKHO2 GLP2R OLR1 POLQ GPR4 P2RX4 PCDHGA5 DNAJB5 IGFBP5 CHAF1A PCK2 KCNN3 HLTF NEK6 CEP41 CFAP57 DLGAP5 HAX1 GAS2L1 SAMD13 CDC45 LGALS9B CCNL2 PRR11 RASSF5 POLR2A MAFB SLITRK6 SIRT6 FUT1 GTPBP2 ABTB2 CDH24 LRSAM1 ADAMTS9 SPTBN2 TCTN2 EVI2B SRA1 ABCE1 PSRC1 LDAF1 KCNAB2 TM7SF3 NOTCH2NLR DBP PGK1 FAXC ABCB10 DUSP10 KCNS3 BEST1 ZC3HAV1L TGFB3 CYB5R2 MDK TAB2 SPOCK1 HIBCH PKD2 BTG1 DHRS7B FRAS1 WHAMM TMEM107 MAP3K14 APBA3 PTPRH MAP1LC3B SPX TRAF1 DHFR SPTSSA CD46 DHX58 GINS2 PAOX SLCO5A1 PAICS RGL4 LOC102724428 ANKRD36 UGGT2 GNPTAB IL15RA EMP2 USP18 TNS2 KANK2 TNC KATNAL1 AARS1 PKD1 PCDHB12 PDK3 ACKR3 SYNE3 PML KCNQ4 SEPTIN3 RNF19B PJA1 NRIP2 IFNL1 PLAAT4 TCEAL1 TANK MKI67 CRYBG1 CCN3 SLC39A6 FOXQ1 LUC7L3 SLC22A15 RERG ENO2 RNASE4 TFE3 LRRC15 SAMD11 OLFML2A TM9SF2 PCNA CFI LAMA2 MARS1 MXD1 IL1A ERFE FAABTP EXO1 ANKLE2 PHLDA1 GARS1 PLA2G4C TRIM21 LRRN2 ELMO3 NEK2 PCDHGA6 MATN1 LDLRAD3 MAP2K6 ZHX2 MB TMEM217 GMEB2 SHKBP1 SHB PINLYP KAT2A CCNE2 MAPKBP1 ALDH1A1 PRSS53 PHC2 TPCN1 PTCH1 ERBB3 AHI1 PLSCR4 PCDHB7 NTPCR TBX3 OBSCN EFNB2 DACT3 TIMM21 CCDC174 KIF4A LAPTM4B BRICD5 GYS2 ZNF408 EFCAB11 HLX COL4A5 KLK10 CHAF1B HRH1 EBI3 PAX8 DNAH17 SLC9A9 ADPRM LIMCH1 SH2B3 INTS10 TP53BP2 CDC7 H2BC15 NAE1 RAPH1 ALDH5A1 DCAF13 CREB5 MSH2 UBAP1 NOXA1 GBP4 PTGFRN ZEB2 ANKLE1 S100A2 TMEM63B RAB24 CEP55 NTN1 BMPR1A C11orf68 CEACAM6 SH3BGRL3 METTL25B CRISPLD2 HS6ST3 INTS6 LGR4 PHF6 SAMD10 FYN ADGRG2 HS2ST1 TBC1D5 SAMD9 PRXL2A LAMC2 ARMC5 LAMC3 SLC6A12 MSANTD3 MASP1 ENOX1 ATRNL1 COL7A1 ASNS NDC1 IFIH1 DDX10 ST8SIA6 HOXC8 HAUS6 POLN MYO1G CENPH DNAAF11 ATXN2L CA12 TNFRSF12A MAP1LC3B2 LMO4 PDLIM7 SHCBP1 CARS1 UBE2Z IL11RA C5orf46 SCG2 ZNF248 CHAC1 GAMT GINS1 CNKSR3 AKR1B15 UTP20 EFNA1 IARS2 DAPP1 PRRT3 DESI1 GJA1 COL4A6 ISYNA1 MIMS2 TNFRSF1B FBXL16 RHBDL1 MBTD1 C20orf141 LVRN RHBDL2 RPA1 RASGEF1B PRKX SPACA6 POLE2 TIMELESS IFT80 GATA3 PNKD OSBPL1A DDIT3 RAB4A NRBF2 RASGRP3 ARSJ AKAP1 GTF2I WDR76 ZNF367 ARB2A RYBP TMEM71 AEN CFAP126 MAP9 MMP15 TNNC1 TRPM4 RGS4 BNIP3L SLC9A1 ZNF703 ZSWIM3 BHLHA15 GULP1 LOXL2 ZNF267 NFKBIA CCDC170 TNIP2 RCCD1 GRAMD1B CTDSPL ZNF519 ATF4 BIRC2 TTK ADAP2 SEMA4A NBN CLMB HSD17B11 EXOSC8 SLC15A3 METTL25 SLC25A29 CENPI PLK4 MED12 IRF7 IFNB1 GET1 ITPR3 MCM4 TICAM1 EEIG2 TRIM29 SLC1A4 OVCA2 IL18BP NOL4L KRT34 EXPH5 ADM5 SLC16A7 TPRN RASSF7 KRT17 ALPK2 STARD8 PKD1L2 ZNFX1 SLC40A1 ATP1B1 UPP1 LYPD6 PCSK6 TSPAN13 ASPNAT PGRMC2 CXCL11 HMBS GYG2 KRT16 DDX46 CDC50A SMCO2 SLX4IP MOXD1 FRMPD4 TRPV1 CMBL PEG10 RAB9A C1GALT1C1 PRAF2 TAF1D GAS7 ZNF395 SMKR1 C21orf58 BATF3 MME KLHDC7B CFAP300 ZNF773 LTBP2 FAT4 ZNF674 SOX12 ZNF547 FLT3LG ADAM22 EYS TJAP1 F2R N4BP3 GNAL KIF3A HELZ2 HES6 PARVG LRRC45 ZNF488 SPOCD1 CLIC2 FBXO9 PLK1 CHIC2 MARVELD1 TMEM86A TNIP1 TMEM74B GRIPAP1 NFE2L2 PCDHB14 ASB9 CTSS ZNF419 CEBPG EFNA5 RGS20 NOCT NEURL1B CA13 SDK1 RAET1L SLC28A3 IL12A HSPBAP1 CDCA7 C4orf46 RASL11A FHL3 KCNK5 BASP1 C2orf72 MTHFD2 ATM STEAP3 EPHB3 RAB3D TGM2 AK7 DHODH S100A3 RHBDD1 B4GAT1 PRRT4 NFIA NMU ALOX5AP CNNM1 CD83 CD82 SKA3 CLCA2 CHDH BATF2 BEST3 SPP1 DOCK9 TMPRSS4 TNFAIP6 ANKRD36B SPEG ZMYM3 CALCOCO2 SYNGR3 ADAM8 KDM6A RFTN1 NPY1R FSD1L RAD51 LRP8 TBL1X UBE2C PARD6G GALNT11 PCLAF MCM10 N4BP1 NFE2L1 PSCA MNMIP1 KHNYN KHDRBS3 ZMYND11 TFAP4 VAMP5 AHNAK2 IFI27 CDK19 PMS1 ABCA8 ZNF132 SLFN5 DYNC2I1 SLC16A9 TMEM140 LIPA ETV1 AP1S1 TRADD DSCC1 HTR1D MCM7 FZD2 KIF21B SLC22A5 MMP19 S100A4 MEI1 SHMT1 SLC3A2 C10orf90 EPB41L4B DSC2 PDRG1 PHGDH PER3 DTL TSPYL2 AKAP3 AKNA PER1 MTARC1 BRCA1 ERMP1 MACIR ORC1 ASPM SLC5A10 FLT4 PPP1R13B GALNT7 C3AR1 ILDR1 ZNF850 SLC1A5 RNF144B HIVEP3 QSOX2 HSH2D SLC29A1 MRE11 FER SSC5D STK10 FPGT LGALS4 DDR2 TCF7 MAP2K3 MYO1D ZFP36 DYSF IFRD1 FOXRED2 LAMA4 KCTD5 OSGIN1 TMEM181 GRB10 GLIPR2 DGKH ADAMTS10 CTH GCC1 FAM9B RASGRP1 IRS1 NQO1 PYGO1 PGBD5 TTC13 SLC9A8 LRP5 LDB2 UBE2G2 NTN4 ASIC1 ZNF404 STX2 SMG9 RBL2 ECM2 OPN3 SEMA4G MND1 YY1AP1 IRF9 SLC47A1 PHKA2 CDH4 FZD4 PTPRG ANXA9 TBC1D4 ABHD6 PLAAT2 PCOLCE2 LRRC20 RAP1GAP2 SERPINB7 EREG HEATR3 VNN1 IL2RG TNFSF13B TMEM178B CPA4 MCM2 KYAT1 SRSF1 PPP1R15A NINJ1 TMEM80 CCDC68 LMO2 SACK1G XRCC2 AGPAT5 LYZ SAMD1 TMEM170B TMEM168 KLF4 SLC1A3 SERTAD1 FAM222A MYO5B TMTC4 ADGRL1 E2F1 TENT5C PILRA NCAPG ZSWIM4 PTGER4 AKIRIN2 FGF18 NHSL2 FGF7 HMGA1 ADAM28 ESM1 CIPC NEIL3 BUB1B PRDM8 PPM1H NUBPL TNFAIP8 FSIP1 SFRP1 C2orf42 NIM1K SAPCD2 TUBB2A TGFBR3 TREX1 FAM110A CYB5R5 HACD3 AMIGO2 PECAM1 CCDC138 SCD TPD52 MCF2L2 SPMIP4 SMOC1 ATP8B4 ADAP1 ALG10B EML5 NKPD1 WDR45 ACHE NOTCH2NLA PCYOX1 CBX3 A2M RSRC2 IRX6 TONSL PIEZO1 ACKR4 ANKRD36C PDCD1LG2 CENPK SDHAF3 PARPBP RPP40 KNDC1 FAM241A PKDREJ RFC3 ELP1 CLIP2 BNIP1 RAB27B PCDHGA10 AKAP12 TENM1 AMT TRIM36 SCEL TLE2 RFC4 ATP8A1 SMAD6 EHD1 SIRPA CXCL8 PEX16 SLC25A10 PRIM1 CLMN KCTD15 DDO CDCA8 CDKN1A EGR4 TEAD2 LPCAT1 CXADR ABCC9 ADGRD1 EPSTI1 FZD3 TCFL5 IGF1R KIF20A INAFM1 C6orf58 FAM111B PFKFB4 SCRN3 FAS AREG FAM216A PIGK TSLP METAP1D KNTC1 CSE1L CSRP1 JRK KIF2C MOB3C F12 SOCS1 IL20RA ETS2 LMNB1 NFKBIB ZNF710 NFKB2 PHKG1 TNFSF4 NDRG3 ST3GAL1 CDC14A PLXND1 LDHA SLC1A1 CDNF POC5 ZNF274 ARFRP1 NRCAM WNT4 PRKCD DOK4 LACTB2 S100A8 NIBAN1 EDN2 USP46 DEPDC1 CD44 MUC3A JUN SESN2 TTC39A TESMIN CENPE WWC1 CDC25B C3orf52 FAT1 MYH10 CSAG1 IL23A BCO2 IGFBP1 OASL SLC27A2 TNFRSF11B PHKB SMURF1 CD40 PWWP3A TMEM65 SBK1 ASAH1 KLHL21 NEDD9 FBXO42 ESAM STOML1 G6PD SSBP4 SLC25A25 CARNMT1 TTC29 S1PR3 MAT1A PLA2G6 LIN9 UNC13A SGPP2 EHD4 ADARB1 FAM53C SGSM2 DLL4 SCRN2 MINAR1 ARHGEF4 TMEM67 GBP1 TMEM50B NALCN STX1A SELENBP1 BIRC3 PTPN3 IFNL2 TOM1L1 CYBRD1 LRP1B SMAD4 CIBAR1 NUPR1 CCDC78 OTUD7B DFFB CLSPN BHLHE41 ZFHX2 ZC3HAV1 LRRC8C SLC17A5 PTPRS RAC2 CNOT4 NBEAL2 ONECUT3 INHBA SH3RF1 CSKMT NRG4 RUMY2 NWD1 HBEGF PCDHB11 H1-10 FAM161A ARRDC4 AMBRA1 NOS1AP GADD45A RBL1 PLEKHG1 ETS1 SPATA6 AP5Z1 PRDX3 SH2D3C DPF3 PCDHB8 CSTA GALR2 GRID1 IL33R ACTN2 TNS3 CAPG TOP2A ASPH NCAPH ARHGEF3 GK ADRA1B APOA4 ETV3 ATG4C USP25 PELI1 CD68 TCTN1 PATL2 NCAPG2 SLC25A27 ADAMTS12 BIRC5 IL24 B3GLCT RPS9 CENPA SLC23A2 TLE6 SYT12 CENPQ MDN1 RHOBTB3 SOX30 CXCL3 SCML1 PARM1 ERN1 KCND3 MRGPRX3 FAM43A MMP1 SEC31B PRICKLE4 SACK1B EPHA4 REPS2 ANP32A CKAP2L TEX9 EFEMP1 KIF18A PPIL6 HMGN3 TACC3 ESPL1 POFUT4 RTN4RL1 ST14 UNC5B ARHGAP31 FOSL1 BRMS1L UGT1A8 ARHGAP30 SPHK1 MARCKSL1 SEMA6B DENND5A SLC6A16 CDK2AP1 LPXN POLR2B FGF1 SYNE2 TGFB1I1 ITGA5 KANK1 DENND4A TDRD7 REP15 DOCK1 FRMD4B BTG2 ZNF670 CSGALNACT1 KIAA1217 ATP2B4 PTX3 SLC7A2 L2HGDH PRLR HAS1 LMTK3 APLF UGCG CENPF SDSL MED15 GALNT1 CFAP44 RSKR CPAP STK40 DNAH5 WDR25 KRT8 ALPK1 RHOG KDM6B AP3B2 TRIB3 GEM WDR12 L3MBTL3 AURKA NDC80 EGR1 GLYCTK C1QL1 CCDC80 IGFBP4 ZWINT GORAB MEX3A FOSB PRKDC CYP24A1 CPEB4 LNX1 NEXN GOT1 TRIQK CFAP58 CARMIL3 ZNF425 TSEN2 OIP5 TSPAN8 CEACAM1 GRM8 IL13RA2 EBF2 PBX1 EFL1 CYP4F11 TJP3 HMOX1 RMDN2 TRIP13 CACNB1 TJP2 LIPG SLC7A1 RAD54L NR1D1 ZNF331 ZNF594 SEMA3C MAST4 CNTNAP1 NRG1 EDA2R WNK4 CYP3A5 ADAT2 TBC1D30 ELOVL7 SLC39A10 RSPH4A HHIPL2 PPP1R3E ZNF222 NFIL3 EBPL GBP3 CCDC73 LIN37 ARHGEF16 DHRS13 GOLGA8B CCDC9 HJURP BTN2A2 ID1 NFKB1 SYT17 TBL1XR1 LRRFIP2 IFI35 ADGRG1 PROS1 CALML4 SCD5 USE1 NAV2 ZBTB32 HEY2 ZYX MAP3K12 DDIT4 CSF3 SLC5A3 NECAP2 PRC1 BCL10 ERCC6L ISG15 PTGS2 SMTN ZBTB46 SNAI2 PASK EMB NOTCH3 ZUP1 GABPB1 COL3A1 CD38 ZNF641 SDCCAG8 SUSD4 LARP6 KDM7A LRP11 TEP1 C19orf25 TCEANC FGD6 MAP3K15 LMLN TMED7 CXCL10 RHCG TMEM132B SYNGR1 ITGB5 CAVIN2 PDK2 TUBB2B IFT70B CNPY4 ZNF595 PTGIR SPRR2D EEF2K ZNF442 SLC19A1 SPON1 ARHGEF17 SLC2A6 ALG8 ANK3 TRIM65 PARP1 HDAC4 KIF15 COL17A1 PPIP5K2 SOX13 MCTP2 ALDH3A1 UHRF1 VSIG10 MCM3 PLA2R1 CFB RSAD2 PBK NCF2 CCDC34 PLK3 LRATD2 RASSF9 TMEM265 ITGA2 IL7R KCNG1 ALDH3A2 TNIP3 CHML C19orf38 ADCY3 PATL1 MTSS1 RNF111 NR5A2 IRF1 ARHGAP42 RASGEF1A RBBP7 CCN5 LRRC49 CYP39A1 IER5L DAXX LOX ICAM1 MICAL1 TREML4 CPVL N4BP2L1 ITGB4 PACSIN3 DNA2 ZNF891 HSPE1 ALDOC HOXB9 SH2D5 CROT FAM117B RIGI ANKRD29 TUBA4A CIT CCNA2 PMAIP1 ATPSCKMT FKBP7 GADD45B FNDC4 SLC43A1 EFEMP2 SELENOP ETNK2 RCN2 NME4 PIK3C2B NUF2 WFDC5 ZNF514 F3 TRAP1 DUSP4 LRIG3 HDAC2 FASTKD1 ELF4 NT5DC2 MAD2L1 SP2 TMT1A IFT81 GBP5 BBC3 FAM13A IL7 CTSK ITGAM KRT80 RAPGEF3 LAMP3 KLF2 SLITRK4 UBE2T INPP5B SLC29A2 THAP2 FAM171B IL32 PIMREG CP TMEM171 PPP3CC SLC8A3 PFAS BRD4 ANKFN1 EML1 OSGEPL1 AP1S2 COL13A1 SULT1A1 TESK2 UBR4 ARHGEF37 ADSS1 PAPPA SLC41A2 NEBL TNFAIP3 TRABD2A PLXNA4 DDX19B TFEC TOPBP1 TSPAN1 CYLD CBLB PI3 CELSR2 TYMS TBX19 CISD2 EIF1B THPO GABRE KRT6B SCN9A PBXIP1 CPT1A POLR3G LPAR1 HMGB1 HAGHL DDIAS GTSE1 PCNT SPATA17 CDK1 CYP27C1 RAD51AP1 EPHB4 PYROXD2 CASZ1 PRR19 NHSL1 SCARA3 MISO1 DDX24 CAMK4 SARS1 CHTF18 UNC5A RGL1 TMEM97 HYAL1 TNFRSF9 BMPER KRT32 MAJIN DAG1 MRI1 PBX4 MGAT5B BDKRB1 AMPD3 ZNF792 CDH3 NIPSNAP1 TNFAIP2 CD300E ZFP14 ALOXE3 MYH3 XPO1 H2BC11 ANGPT4 ZNF416 NFKBIE SBSN PDSS1 ATP11A CUL5 MYBL2 TLCD4 E2F8 POLD1 SOX4 CCRL2 RGS7 PAPPA2 FRY ENOSF1 CSAG3 GNG2 RIN2 CFAP45 MAP7D2 EME1 ISG20 LAMB3 ANXA10 RELA MTMR11 F2RL1 SERTAD4 GABARAPL1 PIGX SKP2 GPR155 CMTM4 PIM3 ZFAND2A MRPS34 ZNF562 MICAL2 EXOSC5 OSER1 SESN3 STX11 RGS3 EGR3 NCAPD3 SLC41A1 EIF1 FANCI SMC2 PCDHB5 DPY19L1 HDAC9 RNF227 SANBR ADAMTS16 FZR1 LSMEM1 TMEM225B CAD PEA15 NTHL1 TUB TRIM38 POGLUT2 HSPA8 PDE7B SH3BGRL TMPO ADAMTS7 CCL20 WARS1 SPA17 EFNA3 RNF145 PANK1 PPL GLB1L2 TBXAS1 FAM227A PAG1 CCSER2 RELB KHK MAPK12 RAC3 MAZ MIPEP TMEM144 CDCA5 NREP ARPIN TAPBPL GK5 PFKFB2 SGK1 STARD10 SDK2 ODAD2 TUBE1 DENND2C ZMYND15 WDHD1 TOMM34 TRIB2 IMPA2 PDZD7 CFAP54 ABHD17C ABL2 PLEKHA4 ANTXR1 LRFN4 KIF18B FMNL3 ATF7IP2 TSKU ADAMTS1 MAP4K4 IQCE MARCHF3 PLTP CRIP2 CXCR4 TEDC2 NUP210 HDAC1 RHOBTB2 SLC16A6 SERPINB9 IL1RN

Column: pone.0322307.s002.xlsx-Sheet1-Unnamed_2
Genes (1695): MARCHF3 ADAM8 FGF1 RELB NRG1 BRCA2 PCLAF ETNK2 PRDX3 SLC1A1 METTL25B SLC22A5 OIP5 CRIP2 REPS2 ZNF367 ZNF222 IL33R TNNC1 DNAJB5 CLCA2 ZNF710 OTUD7B MYBL2 ZNF395 EFNA3 AREG DDIT4 CP MXI1 SELENOP FAM9B TOMM34 ITGB5 STARD10 EPHA4 CDCA7 TRAF1 CENPK TMPO LGR4 RPA1 TNIP1 ERMP1 CUL5 IGFBP6 KCND3 NDC1 RSKR CPAP H2BC15 TSEN2 WDR12 ATP11A CDYL2 ST3GAL1 ALG6 MRGPRX3 N4BP1 DLGAP5 CD46 ARB2A TSPAN1 S100A8 POLD1 RELA PRLR MBLAC2 ZSWIM3 ITGA2 THPO SRSF3 ASIC1 LMTK3 PFKFB2 CCDC73 ADAM28 TRIM21 PCK2 ZYX CXCL3 EPSTI1 PIK3C2B CCDC170 ZNF79 PIK3R5 ZNF442 CD38 HSPA8 CTXN1 KHNYN SLX4IP TRIM36 THAP3 ZNF573 EXOSC8 ADAMTS1 IRF1 NEK2 PRR11 ABCE1 SHMT1 GABPB1 GALR2 GRIPAP1 TCFL5 FBXO42 TSPAN13 HYAL2 ZNFX1 LPCAT1 GET1 PBK SEPTIN3 DAXX IFIH1 ADAP1 N4BP2L1 NEURL1B ABCC9 USP25 IRX6 PML CCDC138 CDKN1A LRRN2 ZFP14 BNIP3L AGAP1 TRIM65 CDCA5 IL7R FAABTP DUSP10 EREG H4C8 MUC3A PRR19 EPHB4 ALDOC TNS3 TRIQK MRPS34 FASTKD1 SEMA4G MEX3A IFRD1 RASSF9 PGBD5 MAST4 PCNA SH3BGRL3 CCNB1 NFE2L2 DESI1 CENPF FAM13A TMEM217 PCYOX1 HOXB9 AKR1B15 GALNT7 CFAP45 EBF2 DES MAP7D3 DOCK9 HAUS6 KANK1 NEDD9 CDK19 CSTA GNAZ CD300E TUBB2B MAJIN APOA4 PIERCE1 STK10 LIPG MAZ SPEG CTSK SACK1B GYS2 CLMB RIN2 SCRN3 SESN2 TFEC FGD6 MEI1 TNFRSF1B AKNA MAFB CCNE2 TNFAIP2 CALCOCO2 CELSR2 CHAF1A AMBRA1 TMEM143 RAB24 YARS1 LRSAM1 FZD4 ID1 HMOX1 GNG2 LAPTM4B HLX MSI2 TRNP1 RGL1 PPP1R14C KRT6B KCTD15 NTPCR ATP2B4 CCDC174 GK5 PCNT LTBP2 ALDH5A1 PAOX NBEAL2 DDX24 S1PR3 HYAL1 SAMD10 S100A2 SKA3 DAPP1 PWWP3A CDC45 XPO1 AP3B2 PARP1 CARS1 GABARAPL1 H2BC11 SLC29A2 NFIL3 STAMBP CALML4 PHLDA1 EFNB2 LDHA SCD MAP4K4 MAD2L1 GK GALNT1 FHL3 PLK4 TAF1D FLT3LG HASPIN OSBPL1A DDR2 CCDC34 AEN PEG10 UNC5A KDM6A ZNF850 PPL DPYSL2 TBC1D10A LRFN4 AHNAK2 EFL1 ATAD2 TBX3 ASNS AMPD3 CXCL8 NKPD1 BEST1 CCN3 CCNL2 BCL2L13 DYRK3 TP53BP2 EFNA1 PLEKHG1 ZNF703 ATP1B1 SBSN MKI67 DNAAF11 KIF3A MCM10 ZNF414 ASPNAT E2F2 PATL1 LPXN CNOT4 MARCHF1 RGS20 POLR3G ISG20 TMEM71 ORAI2 KLF4 CDC14A NUPR1 LDLRAD3 DGKH ACKR3 MAP2K6 TNFRSF12A CPA4 KLK10 ZCCHC8 GAS7 IL24 CEP55 FER LPAR2 MRE11 CDH3 ATP8B4 MCM7 UBE2G2 NCAPG2 DUSP4 ARHGAP42 SLC9A1 ITPRIP PIM3 GRM8 ALG10B SH2B3 CACNB1 EVI2B ZNF404 TMEM74B MIPEP PKD2 TRABD2A ALOXE3 SRSF1 WDR76 LGALS9B SP2 PARPBP RGS7 CGNL1 FAXC EBPL RHOG LAMB1 ARHGEF37 RAD51AP1 SOCS1 LVRN IFT80 NR1D1 IFI35 CSAG1 MXD3 CENPE GLIPR2 A2M CCDC80 ZNF132 SLC6A16 HACD3 LRP5 TMEM80 SLC17A5 GATA3 TNIP3 C10orf90 BHLHA15 LRP1B GINS1 ZBTB32 RBL2 MCM3 NOG CDK2AP1 SPX CNNM1 SMKR1 ALOX5AP KCNAB2 LPCAT2 MCM2 TTK TENM1 ADAP2 PDLIM7 ATPSCKMT PER3 DHFR NOCT KANK2 ALPK1 DSC2 KIF11 PELI1 ARFRP1 TSC22D3 PTPRH MSH2 RHBDL1 CCNA2 FAM167B LMLN RAPGEF3 ASPH NEBL DDX46 SH2D3C NCAPH TMEM107 FAM222A MINAR1 YY1AP1 SGK1 ENOSF1 ANKRD36 C3AR1 RAC3 CD109 SDHAF3 ADM5 SMOC1 ZNF519 ARPIN IL20RA DHX58 TBL1X SLC8A3 TEAD2 FBXL16 HSD17B14 MFAP5 PFAS EMP2 TBC1D5 TBC1D30 E2F8 TLE2 PPP1R3E RAB4A GBP3 C20orf141 CENPI TRIP13 EFCAB11 HS6ST3 DAG1 FBXO9 MDK CD274 MASP1 NUBPL ANKRD29 FLT4 PTGER4 PPP1R13B TICAM1 CIPC ETS1 OSGEPL1 HMBS NPY1R KLHL21 TENT5C HTRA1 PTCH1 MAP3K15 C19orf25 ADGRG1 POC5 PRKX GRB10 SPHK1 RBBP7 INAFM1 CHIC2 ZEB2 STARD8 TESK2 PHKB HES2 CIBAR1 CHTF18 DSCC1 LRRC49 ITPKC TPD52 ZNF641 NCKAP5L FAM161A CDK1 ERBB3 SOX13 ETV3 ANKLE2 SLC7A7 TRPM4 ICAM1 HELZ2 SLC46A1 CFAP44 SELENBP1 INTS10 IL32 GBP1 FUT2 MCM4 WDR45 SMTN HJURP PER1 OVCA2 TMEM265 NIM1K NINJ1 ANKFN1 PTX3 TNFRSF9 KYAT1 EFHC1 DPF3 NRG4 RSRC2 PTGFRN KRT80 RFFL MYO5B UPP1 C4orf46 ZHX2 BMPR1A WNT4 TNFAIP8 SLC19A1 BMPER PRAF2 NALCN JRK FAM216A TRIM16 UBAP1 MAOA PLA2G6 FAM20C CD83 AKAP1 PJA1 FRMPD4 ZNF891 SIRT6 EPB41L4B PRRT4 HMGB1 CCN5 CDCA3 RCN2 ITPR3 CEBPG ZC3HAV1L CENPA ARMC5 DDO GCKR PRICKLE4 ERFE F2R MAP7D2 MSANTD3 JUN LOC102724428 SAMD11 ALG8 AARS1 ROBO4 SLC47A1 THNSL1 CYP24A1 LMNB1 LARP6 KIF18B CFAP300 AURKA ZNF488 PALMD SLC25A27 L3MBTL3 ITGA5 MOXD1 SKP2 LRP11 LAMC3 NUF2 IKBKE NCF2 ADPRM APLF PCDHGA5 SLC2A6 PEX16 PLA2R1 SPA17 CAVIN2 DDIAS ZBTB46 CEP41 RGS4 SLC25A29 TBL1XR1 MTMR11 PTPRG GAS2L1 DFFB LRRC45 NEIL3 PCOLCE2 INTS6 FOXRED2 ARHGAP31 SLC41A2 RAB3D PTPN3 UBE2C SMCO2 RERG DNA2 ANKLE1 FZR1 TMEM225B NOTCH3 SSC5D TM9SF2 HBEGF NRBF2 ERN1 OASL EXOSC5 KIF20A DNAH17 ADGRD1 CPEB4 PILRA FRAS1 SNAI2 WWC1 TMTC4 G6PD SHMT2 SEC31B IL13RA2 MED27 SHCBP1 TNFSF4 RAB9A PROS1 SPTBN2 POLN PARD6G GRAMD1B NFKBIE NKX3-1 MYH10 XBP1 SCN9A TMT1A LHFPL6 CMBL RASGRP1 FRMD4B ANKRD36C PIGX PCDHB5 GABRE TNFRSF11B FAS SMIM10 KCNG1 ARHGEF16 SLC1A5 RHOBTB3 RAD54L NECAP2 CLDND2 GLB1L2 NOTCH2NLR PDK2 RHOBTB1 CSRNP2 SANBR TIMM21 DOC2A OBSCN MAMLD1 WDR25 SHKBP1 LAMB3 RASGEF1B TMEM67 DNAJB2 HTR1D FZD2 ZNF274 ADAM22 MBD1 TRIM45 NHSL1 GYG2 ONECUT3 IFNL3 COL17A1 CYP2J2 PPM1H RHBDL2 TMEM168 RGS3 MED15 GTSE1 SLC27A2 PHKG1 HEATR3 ZMYND11 XRCC2 MYO1D SLC31A2 LRP8 RRM2 SPMIP4 KNDC1 EIF1 LCP1 DLGAP4 SLC20A1 SCML1 ZNF670 UGGT2 PYROXD2 FBXO30 TRPV1 ADCY3 ABCA8 SHANK1 SAMD1 EXPH5 PECAM1 LOXL2 SDCCAG8 BRMS1L ALDH3A2 BMAL2 CD68 H4C12 PPARGC1B EEF2K KAT2A EPHB3 PHGDH PRKDC SEMA6B STX11 ITGB4 SERTAD4 IL1RN SGSM2 HCLS1 LDB2 FSD1L SCD5 LYPD6 CHML PAG1 TJP3 TMEM144 CYP39A1 TREML4 ALPK2 TNIP2 HSPA2 PSCA VNN1 NEXN LRATD2 TPRN PLCG2 ADTRP POGLUT2 DYSF CHAF1B HHIPL2 ADGRG2 KIAA1217 PEA15 MMP15 MRI1 CSE1L WBP2 IFI27 CASZ1 MMP2 CSKMT CAD ANXA10 USP18 SPIRE2 TPCN1 CFB UHRF1 GORAB HSH2D PHC2 AKIRIN2 PDSS1 TRAF3IP2 LNX1 LIN9 RASGRP3 EIF1B BATF3 ZNF773 PBX4 SPON1 SYNE2 BCO2 TEX9 PCSK6 NDC80 ANLN HIVEP3 ZNF674 TNS2 SLC1A3 EHD4 DEPDC1 ELF4 ZNF595 HCAR2 NFE2L1 RASSF5 CXCR4 CD40 PLXND1 CTSS FYN PKD1 BTG1 ESAM TMEM140 PLTP PLAAT4 HRH1 TMEM181 L2HGDH KCNK5 EDA2R SLC9A9 PPIP5K2 IFNL2 ADAMTS9 CENPQ IGFBP1 PRC1 SHB ETS2 ST8SIA6 SLC43A1 REP15 ADRA1B MISO1 ERCC6L PLK3 ALDH3A1 TSKU PALM NEMP1 PAICS SSBP4 TMEM65 MPP3 RPP40 B4GAT1 UGCG ESPL1 DENND4A PDE7B KIF23 PNKD MMP1 SH2D5 NAV2 GNAL TNC BRD2 TEDC2 FAM110A BTG2 SLC29A1 RAD51 PHKA2 IARS2 FKBP7 TMEM178B PFKFB4 ADAMTS10 SLC9A8 KDM7A HEY2 EME1 RNASE4 BRICD5 CYP3A5 SLC25A15 TIMELESS RSPH4A QSOX2 XYLT1 MED12 SLC16A6 AMY2B CRIM1 B3GLCT IRF9 KRT32 ZFP36 SACK1G KRT8 TMEM171 STAT5A TOM1L1 MICAL1 PTPRS NOTCH2NLA TSPAN31 ELP1 NBN RYBP GALNT11 IRF7 RSAD2 SLC7A2 NIBAN1 PPP3CC ZC3HAV1 ZWINT RTN4RL1 BRSK2 GRID1 PATL2 PHF6 ADAT2 IQCE BMP2 FAM227A PTGIR CISD2 PLSCR4 HAGHL LAMC2 LRRC15 INPP5B ZNF562 MAP1LC3B2 MOB3C LOX SRA1 PARM1 SGPP2 UNC13A SUSD4 TLCD4 GTF2I SLITRK4 PRIM1 UTP20 CASP4 EML1 RASGEF1A DHRS13 EGR3 FNDC4 CLIC2 PMS1 CHDH CCDC78 PLLP LGALS4 FPGT TGM2 KRT17 PGRMC2 DHRS7B DCAF13 MARCKSL1 SULT1A1 SLITRK6 SMAD6 RAPH1 LYZ CA13 RFC4 INHBA TREX1 AK8 FOSB GAS1 WDHD1 EEIG2 DYNC2I1 GLP2R PASK CEACAM6 STEAP3 HOXB6 NAE1 ATF3 C6orf58 DENND5A FAM117B MARS1 F2RL1 MATN1 TUBE1 DCK GARS1 SLC25A25 CD82 NFIA HDAC1 GAMT HSD17B11 PIK3R3 ZNF248 ELOVL7 LRRC20 IL1A EPS8L2 NIPSNAP1 IFNB1 SOX30 DLG1 TOP2A SPOCK1 TACC3 WHAMM CYB5R2 C3orf52 NEK6 PBX1 FAM241A ACVRL1 ENO2 ST14 RFTN1 TRIM29 MTHFD2 TBXAS1 POLE2 USE1 BTN2A2 CNPY4 METAP1D SUMF1 SPRR2D ANKRD36B VAV3 ZNF425 MND1 EBI3 DPY19L1 RNF111 PPP1R15A GFPT2 S100P SEMA3C LAMP3 TAPBPL MACIR FAP EFEMP2 SOX4 BIRC3 LBR PIEZO1 TNS4 ALDH1A1 S100A3 SIRPB1 CBX3 ILDR1 CCDC9 SLFN5 PRKCD TMEM145 NMU SARS1 HAX1 CTH KLF2 FOXM1 POLR2A PKDREJ CYP27C1 CYB5R5 RAP1GAP2 SEMA3D PPIL6 MAP3K12 MAT1A SPATA17 ZNF792 CDON SLC3A2 TUB TUBA4A MAP9 TLE6 BRD4 DST POLQ ARHGEF2 AKAP3 ITGAM LIMCH1 CDH4 MCF2L2 TCEANC OLFML2A ACKR4 ARHGEF3 RNF145 TRADD GTPBP2 NFKB1 CXADR E2F1 EGR1 DACT3 KDM6B NT5DC2 IL7 PTAFR N4BP3 HIBCH PRDM8 F3 TSLP RTKN TBC1D4 SMAD4 CEACAM1 FOXN3 DIO2 SPTSSA PIGK MAP2K3 MYH3 H2AC11 AK7 EGR4 HAS1 FAM171B TYMS IL23A EGR2 IL12A FBXO39 SPATA6 ING3 EHD1 CAPG CARNMT1 HIP1R FANCI BUB1B CKAP2L DOK4 NREP FAT1 DENND2C FMNL3 PDRG1 RCCD1 CARMIL3 LMO4 EML5 TMPRSS4 TANK ANGPT4 RBL1 TSPAN8 DIXDC1 MYO1G NFKB2 ADAMTS7 ENOX1 PKD1L2 SDK2 CDNF IFT81 ZNF697 SERPINB8 LIPA ARHGAP30 SLC5A10 SEMA4A TGFBR3 CYP4F11 MBTD1 KRT34 CDH24 AKAP12 PLPP2 KIF21B FZD3 SMIM29 CFI TGFB1I1 TGFB3 TONSL MAFF SDK1 BEST3 WARS1 TMEM50B CCSER2 SAMD13 CRISPLD2 LIN37 C5orf46 CD44 OPN3 APBA3 PAX8 SCEL BATF2 TDRD7 SLC39A10 RNF144B BIRC5 NR5A2 NDRG3 KIF15 AP5Z1 P2RX4 FGF7 KCNQ4 GPN2 SFRP1 TTC6 ZNF419 CCRL2 TJP2 SERTAD1 RAB3B CLSPN PCDHB11 IRAK2 ZNF408 GOT1 KHDRBS3 TSPAN12 TFE3 TEP1 GADD45A LRIG3 ACTN2 CCL20 PRRT3 SPOCD1 EPC1 DBP NFKBIA EYS SLC23A2 POFUT4 HDAC4 FUT1 TARBP1 ZMYM3 HSPE1 KATNAL1 TYW5 AMT PLEKHO2 C2orf72 THAP2 RIGI ZFAND2A TCTN1 SCARA3 GPR155 RHBDL3 ID2 ATRNL1 CCDC68 EDN2 KIF2C UGT1A8 STX5 ARID5A ODAD2 ECM2 SAMD9 SYT12 TMED7 JAG2 RHCG ARRDC4 DDX10 TBX19 ANK3 BNIP1 RHBDD1 AGPAT5 SYT17 EVPL ADSS1 NOS1AP GBP4 CD74 IER5L CSRNP1 CRYBG1 GNPTAB TOPBP1 LAMA2 TMEM97 PMAIP1 DTL SLC40A1 CLIP2 DLL4 RFC3 GJA1 GEM NAV3 SBK1 CAMK4 SCRN2 ESM1 PCMTD2 CBLB CDCA7L PYGO1 NTN1 PIGA BCL10 TCEAL1 KHK COL13A1 AP1S1 SMG9 LSMEM1 IFNL1 ASB9 C19orf38 KIF18A ASPM CTDSPL BIRC2 ZMYND15 GLYCTK SESN3 PSRC1 DNAH5 TTC39A TBC1D14 RAB27B DOCK1 TRIB3 AMIGO2 CYBRD1 ATG4C NWD1 EFEMP1 GOLGA8B RIMS3 PARVG SLC7A1 PGK1 LAMA4 BAMBI ETV1 PCDHB12 SH3BGRL SLC41A1 COL7A1 CREB5 ZNF514 SPTLC3 BCL2A1 CSGALNACT1 ASAH1 TCF7 AP1S2 SLC39A6 H1-10 PLK1 ZNF594 TESMIN ABHD6 PINLYP METTL25 CIT CFAP58 GCC1 IL2RG PDZD7 FRY SPP1 SMC2 KIF14 SMURF1 TNFAIP3 CSPG5 SLC22A15 MMS22L PLEKHA4 CENPH CFAP54 F12 RMDN2 TRIB2 PCDHGA6 PACSIN3 KRT16 POLR2B BLM FOSL1 TMEM170B ATF7IP2 NQO1 MAP1LC3B CNTNAP1 MICAL2 TCTN2 IMPA2 MTARC1 LHX9 BDKRB1 RASSF7 PDCD1LG2 FSIP1 CDC7 FAM53C RUMY2 TUBB2A UBE2T NOXA1 MTSS1 ZUP1 BIVM NHSL2 EXO1 PCDHGA10 MAPK12 TMEM86A ARSJ MAP3K14 HOXC8 IL15RA ARHGAP24 ADAMTS12 FGF18 LPAR1 FN1 C1GALT1C1 RND1 ANP32A NOL4L GADD45B ATM ABTB2 RASL11A PRXL2A ZFHX2 FAM111B MMP19 TSPYL2 UNC5B BASP1 PIMREG ABL2 PCDHB14 WNK4 SLC6A12 BRCA1 SSX2IP TBX2 ABHD17C ZNF267 TRIM38 PRSS53 CXCL11 STX1A MME GINS2 UBE2Z PCDHB7 GULP1 PTGS2 IL18BP ZNF547 MXD1 HSPBAP1 NCAPD3 PDE10A FAT4 TFAP4 MNMIP1 SERPINB9 S100A4 LUC7L3 MDN1 TM7SF3 CLMN MIMS2 SOX12 NRG2 COL4A6 KLHDC7B SLC15A3 PAPPA2 IRS1 CDC50A HES6 SLC1A4 VRK2 UBR4 ADARB1 RAC2 ELMO3 KIF4A CDCA8 SPACA6 HMGA1 HDAC2 GBP5 SERPINA1 CDC25B KNL1 IL11RA PDK3 IGFBP5 STOML1 NFKBIB ABCB10 TMEM63B NTN4 CHAC1 ACHE IFT70A KNTC1 CCDC88C TNFAIP6 SPAG5 ZSWIM4 COL4A5 CXCL10 HDAC9 EFNA5 HMMR DHODH CSF3 STX2 RPS9 GATA6 PLAAT2 RRM1 HMGN3 STK40 ATXN2L BBC3 ZNF416 SYNGR1 MB CYLD WFDC5 CMTM4 SLCO5A1 RHOBTB2 TJAP1 MGAT5B LRRFIP2 FOXQ1 SLC16A7 ABCA2 CNKSR3 PBXIP1 ARHGEF17 EMB PANK1 LACTB2 SYNE3 SLC5A3 OLR1 NRCAM AHI1 SYNGR3 CA12 ADAMTS16 SLC28A3 SERPINB7 ISYNA1 SAPCD2 SLC16A9 BHLHE41 C2orf42 CSRP1 MAPKBP1 GPR4 KCNN3 HS2ST1 VSIG10 RAET1L ADGRL1 TRAP1 NTHL1 ATP8A1 ZNF331 SCG2 ARHGEF4 SIRPA TMEM132B DDIT3 CFAP126 LRRC8C FAM43A SMARCD3 TNFSF13B PI3 MRPL46 HLTF GMIP COL3A1 RUNX1 KCTD5 ISG15 PLXNA4 PLA2G4C IGFBP4 LMO2 CFAP57 GMEB2 CPVL CHMP4B PLA2G4A KCNS3 VAMP5 ANXA9 MARVELD1 TTC13 PCDHB8 CPT1A SH3RF1 NUP210 C21orf58 PAPPA CSAG3 ORC1 TAB2 IGF1R TTC29 CROT NRIP2 RGL4 RNF19B LDAF1 C11orf68 RNF227 SEMA7A DDX19B LGMN CTTNBP2NL SP140 OSER1 ANTXR1 SPTA1 RAB32 NCAPG SDSL SLC25A10 ATF4 C1QL1 MCTP2 OSGIN1 ERCC6 NME4 USP46
